Gene lists read by software from the paper's tables and supplementary files (Rummagene). Names were converted to human gene symbols, whatever the organism studied; row order is not kept.

Genes (16): CD248 CD48 CDH1 CDH11 CDH2 CDON CLEC4M GAS1 GP1BA ICAM1 ICAM2 ICAM3 ICAM5 ITGA1 ITGA10 ITGA11
Column: 44320_2025_149_MOESM1_ESM.pdf-0-CD47

Genes (16): ITGAX ITGB3 ITGB4 ITGB7 ITGB8 JAM2 JAM3 LRP1 MMP14 NEO1 NRP1 PDGFRA PDGFRB PLXND1 SDC4 SELE
Column: 44320_2025_149_MOESM1_ESM.pdf-0-ITGAM

Genes (455): ABI3BP ACAN ACTA2 ACTG1 ACTN1 ACVR1 ADGRE1 ADGRV1 AEBP1 AFAP1L1 AMIGO2 ANGPTL2 ANKHD1 ANTXR1 ANTXR2 ANXA2 APBA1 APBA2 APBB1 APP ARIH2 ASNS ASPN ATF5 ATF7IP ATRN AZU1 BGN BICD1 BMI1 BMP1 BOC BTN3A3 C1QTNF2 C1QTNF9 C1R C1S CA10 CADM1 CALD1 CASP1 CASP6 CAV1 CAVIN1 CCDC136 CCDC141 CCDC24 CCDC88A CCL5 CCN2 CD14 CD2 CD248 CD300A CD300LF CD302 CD33 CD47 CD48 CD69 CD84 CD93 CD96 CDH1 CDH11 CDH2 CDK5RAP3 CDON CEACAM1 CELSR1 CELSR2 CELSR3 CEMIP CEP170 CEP57L1 CFH CHRND CILP CILP2 CLEC14A CLEC2B CLEC4M CLEC7A CLU CNDP1 COL10A1 COL11A1 COL12A1 COL14A1 COL15A1 COL16A1 COL18A1 COL19A1 COL1A1 COL1A2 COL20A1 COL21A1 COL22A1 COL28A1 COL3A1 COL4A1 COL4A2 COL5A1 COL5A2 COL6A1 COL6A2 COL6A3 COL6A5 COL6A6 COL7A1 COL9A1 COL9A3 COLEC11 COLEC12 COLGALT2 CORIN COX6A2 CPQ CRISPLD2 CRLF3 CRNKL1 CRYAA CRYBB3 CRYM CSF2RB CSF3R CSRP2 CTSK CXADR CXCL12 DAB1 DCHS1 DCN DCTN2 DEFA1 DEFB121 DISC1 DKKL1 DMD DNAJB11 DNAJC7 DPYSL2 DPYSL3 DSC2 DSG2 DST DYNC1H1 DYSF ECM2 EEF2 EFEMP2 EGFL6 EGFLAM EHBP1L1 EHD2 EMILIN1 EMP3 ENPP1 EREG ESAM FAP FASTK FBLN1 FBLN2 FBN1 FBXO41 FCRL5 FEZ1 FGFR1 FHL3 FILIP1L FLNA FLNB FN1 FNDC1 FRYL FSTL1 GAS1 GHR GNPTAB GP1BA GPNMB GPRASP2 GRN GZMA GZMH GZMK HABP2 HAPLN3 HBEGF HERC2 HGF HGFAC HMCN1 HSD17B4 HSPG2 HTRA1 IBSP ICAM1 ICAM2 ICAM3 ICAM4 ICAM5 IGFBP3 IGFBP4 IGFBP5 IGFBP7 IHH IL18 IL1R1 IL7R ILDR2 INSL5 INTS6L IQCH ISLR ITGA1 ITGA10 ITGA11 ITGA2 ITGA3 ITGA4 ITGA7 ITGA8 ITGA9 ITGAD ITGAL ITGAM ITGAX ITGB1BP1 ITGB3 ITGB4 ITGB7 ITGB8 ITGBL1 JAM2 JAM3 JAML KALRN KAZALD1 KDR KIF3A KIF3C KLF15 KLF17 KLF9 LAMA1 LAMA2 LAMA3 LAMB1 LAMB2 LAMB3 LAMC1 LAMC2 LAYN LGALS1 LHFPL6 LIF LOX LOXL1 LRP1 LRRN4CL LTBP2 LTBP4 LUM LY75 LY9 LYPD1 LYZL1 LYZL2 MACF1 MANBA MAP1A MATN3 MCAM MDC1 MEMO1 MFAP2 MFAP4 MGP MMP14 MMP2 MMP9 MPPED1 MPZL2 MPZL3 MRC1 MRC2 MSN MST1 MT1G MUSK MXRA5 MXRA8 MYBPC1 MYBPC2 MYBPC3 MYH7 MYL9 MYLK MYT1L NBL1 NDN NECTIN2 NEK4 NEO1 NID1 NID2 NNMT NRP1 NTN1 NTN3 NTNG1 NUMBL NUP160 OBP2A OBSL1 OLFM1 OLFML1 OLFML2A OLFML2B OS9 PALLD PCDH12 PCDH18 PCDHA13 PCDHB11 PCDHB13 PCDHB14 PCDHB2 PCDHB3 PCDHB6 PCDHB7 PCDHB9 PCDHGA2 PCDHGA5 PCDHGA7 PCDHGC4 PCNX4 PCOLCE PDE4B PDGFC PDGFRA PDGFRB PDIA3 PFKL PGK1 PLA2G10 PLAT PLAU PLG PLOD1 PLXND1 POSTN PPIC PPM1E PPP4R1 PRSS2 PTK7 PTPRB PTPRK PTPRM PXDN PXN RAB31 RABGAP1 RARRES2 RASSF7 RELN RFTN1 ROBO2 ROBO4 ROGDI RTBDN S100A11 SCGB1D4 SDC4 SELE SELP SERPINF1 SERPING1 SERPINH1 SFRP4 SHH SIGLEC1 SIGLEC10 SIGLEC7 SIGLEC9 SIRPG SLAMF7 SLC38A3 SLC4A3 SMTN SNAI2 SNED1 SPARC SPARCL1 SPON2 SPTAN1 SPTBN4 SRGAP2 STAB1 STAT6 SULF1 SYNE1 TAFA3 TAFA4 TAGLN TCF4 TECTA TFAP2C TFIP11 TGFB1 TGFB1I1 TGFBI THBD THBS1 THBS2 THBS3 THY1 TIMP1 TIMP3 TMEM204 TMPRSS11E TMPRSS6 TNC TNN TNR TNXB TRIO TSPAN4 TTN TUBB2A TUBB6 USH2A UTRN VCAM1 VCAN VIM VSIR VWA1 VWA2 VWF WFDC2 WNT10B WNT4 WNT7A XCL1 XPNPEP1 XRN2 ZCCHC24 ZEB1 ZFHX3 ZNF197 ZNF365
Column: 44320_2025_149_MOESM2_ESM.xlsx-COL6A1_2_3_interactome-Table_EV1_Excel_spreadsheet_showing_COL6_interactome_and_cell_surface_receptor_subsets

Genes (10): CD19 CD34 CD68 COL4A1 COL6A1 IGFBP5 IGFBP7 MERTK PDPN THY1
Column: 44320_2025_149_MOESM3_ESM.xlsx-Sheet1-Unnamed_1

Genes (17): CD14 CD4 CD68 CD8A CEACAM8 COL12A1 COL1A1 COL3A1 COL4A1 COL6A1 LYVE1 MERTK MFAP5 MMP1 MMP2 MMP9 PTPRC
Column: 44320_2025_149_MOESM4_ESM.xlsx-Sheet1-Unnamed_1

Paper: PMC12583461
